Paper: PMC7238438
Source: Rummagene, which extracts columns of genes from supplementary tables. Genes are given as human symbols even where the study used another organism, and not in the table's order.

Column: esaa009_suppl_supplementary_material.docx-1-Genes
Caption: for structural variants (Robinson 2011). Genes, transcript ID, and genomic positions are summarized in **Supplementary Table S2**  Click here for additional data file
Genes (8): EDN3 EDNRB KIT KITLG MITF PAX3 SOX10 TRPM1
